Paper: PMC12016616
Gene lists read by software from the paper's tables and supplementary files (Rummagene). Names were converted to human gene symbols, whatever the organism studied; row order is not kept.

Column: cmh-2024-0686-Supplementary-Table-3.xlsx-Table_S3-Unnamed_1
Genes (2248): ASIC2, CEP112, CEP89, TREM2, MYO18B, CDK5RAP2, AXDND1, HP1BP3, GRAMD4, RBBP4, USP24, ELAPOR2, OAS2, PDE4D, DMRT2, SALL3, FRAS1, TRIM17, B3GNT3, R3HCC1, RADIL, SCRIB, MED13, GPR27, SLTM, PDCL3, CCL13, EPX, USP51, IGFN1, KRT85, TMED9, APOBEC3G, KIAA1549, RAB3B, RAD50, NRXN3, CHRDL1, ODF2, FBXO40, FIBCD1, VPS35L, ANKUB1, ZNF573, CNTN4, VCAM1, ITGA4, KMT2C, ABHD2, CPAMD8, GUCY2D, MIDN, ZNF365, KRTAP9-6, PDE1A, IPCEF1, CIBAR2, GLT8D1, PRPF40A, EFNB2, SNRPD1, FAM234A, CEMIP2, FHIP1A, MROH9, DNAL1, OR1C1, KDM5B, DDX46, SLC38A9, SPHKAP, PARD3, LRRIQ1, ZNF235, COL5A3, BEST1, COL11A1, SV2C, TMEM201, RAP1B, KRTAP9-1, CNBD1, RALGAPB, CMIP, POLR3A, EPS15L1, NEK9, LRP12, COL26A1, RBM20, LHCGR, TTLL11, PRPF38B, NEB, PREX2, TICRR, TRIM9, CHMP4B, PIAS3, TMEM87A, ZSCAN12, SMARCA2, CYFIP2, SULF2, CD53, SPEG, ZNF282, PYGM, FGF6, FREM2, OTOP3, SCAF11, AUTS2, ASB5, CPEB3, KCND2, ACCSL, SLC35F2, CSNK1A1L, CARF, OR51L1, APC, PPP2R2B, MUCL3, DNAH17, FXYD5, MYO15A, UTP14C, CTNND1, ZNF831, FRS2, RGSL1, RBPJ, USP36, ZNF391, FAIM2, CCR1, BNIP5, DLEC1, ADGRG1, COL12A1, ELFN2, ZMYM1, POU4F3, PTRH1, PPFIA1, ZZEF1, GOLPH3L, GFRAL, CSF2RB, CCDC186, PTCHD4, EIPR1, RNF5, CYSLTR2, PHLDB1, METAP1D, GPR87, KCNA6, CILP, GRM1, RMDN1, LRRC15, COL27A1, AXL, TLL2, ZNF484, RPL18, SERPING1, MX2, PRKCG, XPR1, SLC24A3, GPR132, CARS1, OR5L1, CTNNA3, THEM4, MICAL1, PINLYP, GLYCTK, DACT1, GARIN2, LIN7B, IL21R, NELL1, KIRREL1, CAMK2B, MICU2, NPY2R, ATRNL1, STAP1, LRFN4, INSM2, CYP4F3, ADIPOR1, MICAL3, KBTBD8, NRXN1, DYDC1, POLK, PPP4R3A, HSPG2, ANGPT1, RABGAP1L, PTK7, GUCY2C, SNX27, SLC12A6, GNL2, SNRNP200, MYH15, CXCL5, GLDC, SLC12A9, DSG1, SH2D5, ZC3HAV1L, OR6T1, IPO8, BACH1, PYCR1, NOL4, OR6Y1, GRIN3A, SLC40A1, SUN5, TRAF7, EYA2, TBCD, CHD1L, GRXCR1, TBC1D9B, PAPPA, SMS, LTBP2, OR2C3, IGF1R, TADA1, TDRKH, ZNF93, THSD1, TEX55, PCK1, SEMA5B, MTMR12, CCDC63, UBR3, TMTC1, HIF1AN, MYH13, ESYT1, BNC2, PPP1R10, TAS2R5, CARD11, LENG8, PSMB1, AKAP3, CEP250, SERPINB2, SEMA3C, MCAM, RB1, GABBR2, COCH, HAO1, VCL, SIX4, C1QTNF7, VNN2, DAB2IP, WDHD1, KRTAP1-1, SPMIP3, ZKSCAN4, SLC6A20, STAM, GPX5, AOX1, EEF2, ATN1, HECA, ALOXE3, KRT33A, ZNF675, FLNB, TRIM33, PGK2, CASS4, CCDC88B, GALNT16, TTLL5, RPL4, CD1E, CLPS, ZFAT, XRCC5, ALDH4A1, ABI1, CCDC116, PRG2, RNF34, SLC4A9, COL1A1, DNAH12, DDX21, ALDH6A1, BLK, PMEL, ADAM7, ZNF223, TMX2, MTMR4, TPBGL, GRIK3, PLXNB2, CYB561, KY, PAX2, MSLN, ZC3H3, SUPT16H, TOX3, NUP133, CTCFL, OR5J2, CLIP1, CMYA5, IFT56, SPEN, ATP6V1C2, CD248, TELO2, ZNF592, UVRAG, IL20RA, NMI, PLCD4, CENPF, TCHHL1, H2BC12, SPATA13, TSC2, ESRP1, SLC25A17, OLFML2B, DCST2, HERC4, ATP13A1, ORAI2, PIGO, FOCAD, SLC43A3, PRRG2, DICER1, PKHD1, ADCY2, MAP2, PRDM11, GDF6, PIK3CD, SMC2, SCAND3, LMNTD1, RNF128, CCNT1, SETD1A, ATP6V1C1, KIAA1549L, DCHS2, NTRK3, TNC, ANKDD1A, AGAP2, FOXO1, COL7A1, RNF7, GPRC5A, GOLGB1, SEC24A, TDP1, ADARB2, PHF21B, REXO1, MMP20, CREM, SLC4A7, ZNF473, SMARCD3, PCNT, FAM178B, RGS3, KBTBD11, PTN, SIGLEC1, AKR1E2, RPL36A, TOP2A, TAS2R1, RASGRF1, USP47, ROBO4, CERS1, APOA4, MUC17, A2ML1, SRRM5, TBC1D16, GARIN5B, IRX1, GADD45B, KANK3, LIMCH1, PLCH2, MED27, SMARCE1, SUPV3L1, NMS, MYOF, CAPN10, VGLL2, CLEC3B, TRPC4AP, ARL5C, SPINK2, FCGBP, LOXL3, MAGEC1, EXTL3, ZNF804A, PPFIA4, BCAM, RGS22, LY6K, TOPORS, NWD1, SBNO1, BSPRY, NLRP7, GRB2, CBFA2T2, OR8G5, OCA2, USP9Y, MYH8, COL14A1, RPS4Y1, CHD1, SLC30A1, FGF9, SH2D3A, ADAMTS20, OR52J3, IL17RD, PPT2, SLC45A4, OR52I1, SLC9C1, SEMA6A, KLK15, HTR1E, LAMP2, SAMD14, KRTAP26-1, DNAH10, TIFAB, EPPIN-WFDC6, HSPA12B, TBXT, PPM1D, MACC1, CSMD2, EXOC3, PAN3, EPB41L4A, AKAP11, NINJ2, HOXB1, UGGT1, SLC24A2, ABI3BP, MYO3A, ATP10A, CHMP2A, KCNV2, SEMA6D, NCAPG2, OR6X1, FREM3, NRP1, SH2D3C, TRPC6, UBAP2L, AGL, BRSK1, SACK1B, UTRN, ASCC3, SYCE1, PPAN-P2RY11, MAP7, PWP1, PDE4DIP, HOMER1, PDIA2, LAMA2, PLB1, YY1AP1, ZFPM1, PMS1, DOCK3, FN1, LMLN, HUS1B, CDH23, C2CD4B, ACTBL2, PPRC1, SMARCAL1, ARID4B, DDX28, ADAMTS13, MATN3, FRMPD4, THADA, TIAL1, PHF12, DNAAF11, DPP6, PCSK2, IYD, XKR6, ATP6V1G3, L1CAM, TMPRSS15, LOXL4, CASP8, MERTK, CCDC47, TIGAR, SORCS1, RYR3, CMAS, SENP1, PNMA8B, ZNF836, HIRA, ASTN2, DDX10, PLCG2, VAV3, TERB2, SLC35F5, PHLPP1, SLC5A5, BNIP3L, CNR2, IARS2, HYAL4, CACNA1I, ZNF865, ADAMTS16, PALM2AKAP2, RNF175, FAM135B, MYBPC1, DAW1, TRAK1, TMCC3, OR5T1, NISCH, ZFP82, BARHL2, KIF15, MFHAS1, PPP2R1A, KSR2, EGF, ATG13, BRWD1, ACSM1, MPRIP, VTI1B, PRKG2, BMPR1B, ESYT3, DKK2, UBE4B, ZNF425, TTC24, HMGXB3, CCNF, ZNF846, NIBAN3, FDXR, ADAMTS6, CCL24, GPR37, ACOX1, MAGEB2, GFI1B, SYNE3, EIF3B, PRSS38, PMM1, CC2D2B, NTRK2, FITM2, NECTIN3, REM1, RAI14, ARHGAP30, CPQ, TRIM69, NCK2, OR2J3, SCGB3A1, LRP2, LY75-CD302, CIMIP1, CYP27C1, CROCC, TRIM7, SLC26A5, TMC4, DYNC2H1, ABCB10, OR2B2, CACTIN, RIMS1, CDK18, ATL3, FOSL2, RHOBTB1, LILRB4, EFHB, OR2V1, RFX3, ZFYVE26, BSN, PLCB3, EPDR1, CAVIN4, DPH7, OSBPL8, CRIM1, SREBF2, KCNMB3, KIAA0319, VWDE, ADAM11, TBX15, TRERF1, LRRC10B, CLDN16, MACF1, SYNPO2, VRK1, ASB17, IRS2, EYS, HYAL1, CASP8AP2, DBT, WDFY4, KCNJ14, SLC6A11, E2F4, CEPT1, NWD2, GPR83, PRUNE2, PRSS56, PLEKHA6, TES, GIMD1, OXSR1, GJD4, ANAPC2, ITGA5, CIMIP2C, COQ8A, MDFIC, MINAR1, MYOM1, DHTKD1, ARID5B, PRSS16, RAB3GAP1, KDF1, TENM3, TTN, SMC3, ELAVL4, IRF4, KRTAP10-3, RNGTT, CSTL1, CACNA1C, PDE10A, AAMP, CUL3, MTMR3, ZNF543, ADGRL4, SYNE4, CALHM1, PLK4, CFAP61, MORC3, TTC3, SMARCC1, TGM3, FGF2, LZTR1, BCDIN3D, ZNF560, ERN2, FNDC7, ZNF555, SPTY2D1, SARDH, KIF1A, NDUFA13, OR52N2, ZNF527, RNF212, PCDHB16, RYR1, M1AP, MYO10, DIDO1, POSTN, SARS2, PRR22, POPDC3, DNAH9, PRAME, GCFC2, GLRB, ENO4, CEACAM3, PRR12, ARHGAP18, GPC2, ATP11A, RNMT, IGFBP3, ILDR1, CPXM1, GTPBP2, NF2, FZD10, CFTR, GARIN3, AMHR2, PPIG, KRT77, MYCBP2, TMEM116, CADM1, ALMS1, HOXB9, EMCN, TMEM81, MS4A12, ZNF750, OR2AP1, ZNF502, STX6, OTOG, FAM171A1, ZFPM2, HEATR5B, CROT, EML6, KRT71, MADCAM1, PIEZO1, MROH2B, WSB1, OVOL2, WNT9A, C10orf71, LRRK2, SLAMF7, ZNF394, OR1L8, PCDHGB5, DLGAP5, RIN3, IGLL5, SHISA9, OR2M5, AXIN1, BRD8, SMPDL3A, KIT, HSF5, SI, PPP1R9A, HMGCLL1, ELP3, LRTM3, TDRD9, MPDZ, NIT1, PLCL1, ELAVL3, CREB3L2, MPO, UCHL1, PAPPA2, VPS41, ENOSF1, CD200, ROR2, PDGFRA, HSPBP1, NLGN2, MFAP2, TTC21B, HDAC4, ANO7, CDKL4, CHRNA3, HIP1, BNC1, PRAC2, TAF5, ATOH8, VSTM2A, HEPACAM2, GABRB2, ADAMTS1, CNGA3, GUCY2F, KRT78, NFIA, SDHC, IL5RA, GAMT, SLC12A5, SYT10, MTMR1, NPHP4, RASEF, FHOD3, ELMOD3, AK8, PRPF19, MUC16, AARS1, LMBRD2, TPO, ZNF521, CRPPA, MCTP2, PPIP5K1, PCDHA1, SCN10A, GSTCD, DNAH2, USP38, CFAP46, OR5M10, TP53, MRGPRE, DACH2, NES, MYO3B, MKI67, PAM, ADAM18, ASPM, DNAH3, MFAP3, CLHC1, PRICKLE2, CAMK1D, ARF4, IRAG1, ZSWIM4, ENTREP2, FAM89B, PER3, HOXD1, RIPOR1, UQCC4, SEMA3A, SPNS3, CD163L1, OR7G1, FYB2, EXOC4, ROCK1, PPARGC1A, CPEB2, ALOX12B, GABRP, TDRD3, CCDC102B, ZNF662, MMP13, TOP6BL, NRAP, APOH, SAMD8, MDN1, UBE2D2, DCAF4L2, DGKI, SKI, CNTN6, AADAC, OR6C3, DEPDC1, CRYBA2, HSPB8, WDR25, RPS6KA2, SOX30, TRMT5, LILRB5, ZSCAN29, GRIN1, ARL14EPL, TM7SF2, F5, NPHS1, ADAR, CDHR2, IGSF11, IQGAP2, VPS13B, SPMIP7, RTN4RL1, MEIS3, TCF7L2, CYP4F11, TRHR, OR2M2, UBE2E2, CPO, NTS, FRMPD2, TRPV5, GABRG1, ZNF844, TEX15, DPP9, OLFML2A, FXYD3, GDAP1, IPO9, SEL1L2, RSF1, PRNP, LDAF1, TEX36, HEATR5A, PRIMA1, EDEM1, HECTD4, FER1L5, CDH13, PKHD1L1, ALS2CL, CCIN, EPB41L5, PRSS53, RGL4, PAK5, FCHO2, G3BP2, CD72, CCDC9, ABAT, HNF1A, SCRN2, FAT3, ECM2, ZNF606, B4GALNT4, LRIT1, ABLIM3, KLK5, CUEDC1, SMG6, TMEM63B, MTG2, NOTCH4, GRIN2B, CSTF3, ARL15, AIRIM, CCNI2, DOCK11, MIOS, TYK2, UST, SFMBT2, SOCS7, PCDHA11, MAP4K2, SCUBE1, TOMM70, CHIT1, FKBP5, NPFFR1, FBN3, ANXA6, UBXN7, ATP6V1E2, VANGL1, ZNF3, SPSB4, ATP12A, AOC1, TMPRSS11F, GGA1, MACIR, BLVRA, TRH, FGFR1, SV2A, KIAA0930, CCR6, UBE2O, SLC34A2, SELENOS, TLR10, PTPRZ1, SNRPA, MYO7A, WWC2, SYCE2, TANC2, NACA2, PACS1, KLHDC7B, NCKAP1, DENND1A, PON2, JCAD, KRT2, PRKD2, CXCR1, HOXC5, NCSTN, STAB1, ZNF852, LAMB1, PAN2, PLXNA1, RHOC, LGI2, NUDCD1, MYO5B, UCP3, IRF6, NAV1, PCDH18, GPM6A, PCDHB1, CD180, RUNX1, GALNT7, PTCD3, FJX1, TMEM101, DUSP2, MS4A4A, FAM13B, SAMM50, NR4A2, BCL6, SP9, DSCAML1, INTS14, RASAL2, NFIX, ATG7, CHD2, DENND5B, CRHBP, ADAM28, ATP2C2, CDC42BPG, CRACD, HPD, KLHL1, KRT72, SFRP2, TRAF3, MYMK, ABCC5, SLC35B3, SLC39A1, DIP2A, PTPRB, ABCG5, GRM2, RIPK1, CCDC93, ZNF804B, MPHOSPH10, PNPT1, GFRA4, ADGRV1, CFAP52, TBC1D2B, CHD3, ZNF580, SHLD1, FANCC, TBX1, SIGLEC9, ATP8A2, MTOR, PNPLA1, KIF3C, EPHB4, EHF, CDK17, SPATC1, MMP9, MEGF10, ZNF845, BIRC5, MEI1, RPH3A, ITPR3, GPR151, CACNA1G, ACADM, SV2B, PPP1R12C, FEZF2, ITGAM, FAT4, ASPHD2, PRDM4, CENPE, LAMA3, GAB1, TF, DYSF, CNGA2, ZNF281, TBX18, PTER, QNG1, LRP1B, TAS2R16, STRN, SYTL2, ADGRB3, KIF18A, DHRS2, PLCL2, PRR35, STK35, PPP1R3A, THBS4, MED14, TMEM196, CHML, DNAAF4, FAM170A, HIVEP2, UBD, NRK, GFUS, TRAPPC12, ZCCHC7, SPTA1, TTC39B, HK2, OTOGL, RGR, P2RX1, CYP2S1, DENND4A, TSHZ3, EPHA8, CDH24, BRD7, SLC9A6, TAS2R38, RTCA, DISP1, BFSP1, ZNF618, DNAH11, SPPL2A, TXNIP, GCN1, TP53INP2, WDR87, OR10A4, SLC29A2, RESP18, PCDHAC1, TNFRSF4, GRP, SPRY1, ARHGEF12, CSMD1, MLLT10, ALOX5, S100A9, NLRP2, BICC1, VSTM1, TOGARAM1, SLC45A1, PPP4R3B, AHNAK2, ADGRF5, OTOF, KMT2B, WTIP, EPS8L2, IGSF9B, FCRL2, ZNF222, INTU, SPP1, VEGFB, LGALS14, RP1L1, EPHB2, SOX10, KCNK10, VIPR2, DSCAM, TOP2B, RPGRIP1L, ITIH3, ADAM32, GPR139, TMEM106A, TRIM67, NRG1, ZMYND12, POLRMT, ARRB1, ACER1, CER1, FNBP4, RBM14, CATSPER1, KRT19, TNN, RREB1, IMP4, TCOF1, GSG1, ASL, SHBG, WIF1, OSBP, CTTNBP2, ARX, DOP1B, GMNC, WASHC4, COL5A1, PHF14, COL28A1, WFS1, RHOJ, ZNF197, KCNC2, SPIRE2, ZFAND4, TNRC18, TRPM1, MTREX, ATG14, SNX13, RASGRP2, NECTIN4, PCDHGA4, BCR, TRPM2, SP140, ERBIN, ZNF236, RRP8, CYP39A1, ADAMTS18, MC4R, PLCB4, DNAH8, KLRD1, SRRM2, IGSF10, HOGA1, IZUMO2, EP300, NEDD4, TCF23, ABCC4, SEL1L3, UNC13A, OR6C6, SVEP1, PADI6, ADAMTS14, SPINT1, KCNV1, TBC1D22A, WAC, UNC5B, ZNF43, FSD1, DEF8, HHIP, ALPI, ZNF575, SCUBE3, DGKH, ACRV1, FER1L6, IGFL2, MYH7B, KCNH1, LPIN2, LYST, MRPS18B, POLR2A, COPB1, TMEM130, CDHR3, SERGEF, TNR, DNAI2, CCL14, TMEM8B, POLQ, PTPN5, ADGRE2, USP49, OR10G4, ZNF732, TYRO3, BLTP1, UBE2Q1, PCLO, CACNA1E, CEP350, OR52E8, HEXIM1, KAZN, GRAMD1C, WDR33, AP3D1, HIPK3, TRIM44, ZNF721, ZNF423, CASKIN1, DAAM1, FNBP1, VSIG4, ECPAS, PPID, TLE1, P2RY11, EPS8L1, ADGRG3, MORC1, PPEF2, JRKL, USP34, PM20D1, FBLN2, SYT6, CUX2, CLEC19A, COL4A6, GAPVD1, RCC2, JAKMIP3, RBMXL3, ARID1A, GRID2, RAI1, PRAG1, ZBBX, PTPRF, HHIPL1, UVSSA, PODXL2, LRRC32, UNC79, BICD1, MAPK12, EPS8L3, ZFAND1, LONRF2, TGOLN2, NLRP5, DPP8, RIMS2, TMPRSS13, FBRSL1, PCDHB5, NPAP1, PRPF40B, CA9, SPAG17, LAMA5, PTPRR, DNAH7, RPS6KA5, MOCOS, FAT2, NICOL1, CBL, DISC1, MCIDAS, PGM5, HHATL, CD1D, FUT8, PNMA5, PZP, TACR2, CCDC171, DNTT, PPME1, PIGL, NPHP1, DTNA, OR11G2, PLEKHH2, WNK2, NFAM1, LIPI, SF3B3, RDH13, LAMC3, TGFBR2, TNFRSF10D, GRIA2, SENP6, CRB2, OR10H3, MMP16, MAST3, DCDC1, ABCC11, COL5A2, ATP8A1, OR2AK2, TFAP2C, SRFBP1, MYO9B, PDGFD, MC5R, C1orf116, NUCLEOLIN, FOXN4, KPNA5, KARS1, GAL3ST3, ASXL3, ERICH3, SSTR4, KNTC1, ANKRD6, CENPB, KCNH8, BRCA2, WIPF1, PHACTR3, PXK, CNMD, IARS1, TNFRSF14, ICA1L, CDH8, DNAH1, CFAP44, MRGPRX2, VWA5B1, CPLX3, RC3H2, WDR31, SERPINE2, TFEB, UBE2D3, RBBP7, SERINC3, ABCA13, GRIK5, HBS1L, RABGAP1, CLDN10, GPR141, PHF20L1, TIPE3, CRTAC1, DOCK1, PLSCR3, SMAD2, LRRTM3, PPM1N, PARP14, GIPC1, PLA2G6, S100A11, RUBCNL, ADORA3, DYRK1B, OLFM1, PRSS57, MYO18A, ALG3, TFEC, FCRL1, C19orf38, IQCF1, LAMA1, HPS5, SCD5, PSKH2, USP20, JADE2, PDCD11, UGT3A2, PTPN9, C1orf94, MAP2K6, KIAA1958, CNTNAP2, GABRA1, KCTD1, HINFP, FASTKD1, CERS2, MELTF, LAT2, GRIN2A, CNOT10, GRIN2C, ROBO2, ZNF239, NOA1, COL1A2, ITIH2, GRID2IP, SLC3A1, UNC5A, NUP98, DCAF15, AFDN, NLRP11, JAK2, PAMR1, DBNDD1, NPC1L1, TENM4, TDP2, PNLIP, GRAMD2B, TMEM31, BFAR, ENOX1, SDK1, ABCA6, TNRC6C, AIRE, TAF1L, PLXNA4, MCTP1, SOX1, GRM8, ADAM29, CD44, SHKBP1, FADS2, SEZ6L2, DAGLA, PRTG, EDC4, CCAR1, CSNK2A3, CRY2, RNASE10, SCNN1B, DMD, VHLL, PHRF1, BPIFC, CERKL, TBX19, ERC2, ADAMTS19, FLT4, ROS1, HFM1, CATSPERT, CTSE, KCNN3, CDH22, NLRP4, KIF14, FSCN3, SOSTDC1, ADCK5, SCN5A, RERGL, CCDC33, KIF7, NALF1, APPL2, DIP2B, TRIM29, CTLA4, CXCL17, INSYN2A, CHD9, ZNF157, CYP19A1, ANKS3, ULK1, LGR6, KRTAP5-1, MRPS9, FRYL, IGSF22, KRABD5, ZNF830, C5orf52, NOP14, RANGAP1, FARSB, GANAB, SSTR2, RBCK1, EFR3A, SPPL2C, PCDHB7, ZNF667, CLPTM1, CLEC4C, IGSF1, SULT2B1, OPHN1, ABCD2, SATB2, ZNF766, RBM46, AXIN2, SLC4A10, RNF17, POLR2B, IL22RA2, MAD1L1, IGDCC3, NSL1, DPYSL2, MS4A14, DGKG, KCNT2, HCFC1, PHIP, TLL1, GALNTL6, OVCH1, SPRED2, ALPK2, COBL, JAKMIP2, HNRNPH3, PDLIM3, SPATA19, MYO7B, NACC1, RTN4R, NEBL, FBXL20, ADGRB2, AKAP12, LAMB4, PKD1L1, DDX27, ARFGEF2, ARL6IP4, RRH, EPHA10, PRG3, ANK3, AKAP1, WWP2, AKAP6, WDFY3, ARID2, FMNL2, ABCA2, EBP, CAND1, PLEKHG4B, CFAP43, DEFA6, MS4A3, PRR5, FOLR1, APOL3, LCA5, CEP290, BIRC6, WDR17, CATSPERG, HRH4, OR4S2, RCC1L, SMUG1, SOX18, TLNRD1, MANEAL, MCMDC2, SETD1B, SPAG16, HOXD3, KLK9, VWA3A, SAFB, NEXMIF, NAP1L3, LCP1, CR2, MYOZ1, ZNF585A, ANO4, DYNC1I1, SPATS2, TRIM68, SCARF2, EEFSEC, APOB, GSDMB, DOCK5, LCP2, ZRANB2, ZNF574, PSMD1, ADGRB1, SIPA1L1, GZMA, DYRK4, CD3D, SPINK5, RBP7, RNF168, CFAP47, ZNF416, GRIA1, MFRP, IL10RA, SLC35H1, TRPC4, GLI2, MLH1, LRP4, FLT1, CCDC40, SPATA18, ABCC8, ZNF638, SEMA4D, C16orf78, MEGF8, STAC2, RBM19, RARS1, MAP1B, CACNA1A, SYT12, PCDHAC2, ARHGEF11, TGM2, WSCD1, TJP1, SLC7A13, SPZ1, NPNT, BASP1, CFAP100, PTPRM, ADD1, KLHL14, DGKZ, AKAP5, NIBAN2, MYOT, CHST11, EPPK1, ZNF335, KDR, MPIG6B, GSG1L, POLD2, KAT6A, ZFYVE1, LPXN, VLDLR, MYO1H, TMED7-TICAM2, LY6H, LIG4, STPG2, VPS37D, SPTLC1, SHTN1, EPHA4, PIK3CA, SCN11A, ANKRA2, HNRNPLL, GPSM1, KRT3, STRA8, ADGRG5, HCFC2, RAB39B, SYNE1, TGM7, ADCYAP1, OAS1, TRRAP, ROCK2, PSMC2, KRT75, ANKRD31, LCMT1, NKX2-5, KCTD19, KPLCE, TPR, PRSS12, OR13F1, ADAMTS2, OR5K3, RNF187, ADAMTS15, PCDH15, WDPCP, SLC22A23, COL9A2, KIF13B, CDH5, SLC15A1, UTP15, PCSK1, SACS, FAM204A, GPR3, IFT140, TRIM26, DHX57, EXOC3L1, VPS28, VWA3B, DNAH5, MUC22, ACOX3, SARM1, CCM2, DYNC1H1, STXBP5L, HS6ST3, INTS6L, SLC25A2, NEO1, FGD2, AP3M1, ADAM8, PCDH7, SFI1, RLBP1, C20orf96, KRT28, PPM1H, TRMT11, SMG1, PRPS2, ANO2, PCNX2, NAA35, CAPN1, OC90, SDK2, DISP3, DSG3, PEAK1, VIT, FLII, SCAI, OSER1, HELT, FAM47A, SLC1A6, SPATC1L, SF3B1, GPR31, INO80, CDH9, PCDHGB1, ZNF630, TCF25, MYT1, POLE, ATP2B2, E2F2, ARHGAP11A, FBXO43, SMG5, EIF2B2, ARC, HOOK1, MYO5A, MGA, KRT83, CXCR2, KNL1, ZFHX4, BANK1, SMARCA4, STARD9, AP4E1, CFAP107, MYBPC3, XIRP2, RELN, SRMS, AWAT2, KLK4, VWF, CFAP221, DOCK2, NUAK2, KMT2A, OR5A1, GSDME, TTYH1, CKLF-CMTM1, CD101, SRP54, HEXB, TDRD7, IKZF1, RUFY4, ATRX, SH2D2A, GRK1, GOLGA4, EPHA7, TTC33, SOX3, GSPT2, HOXA13, TTLL9, ARMCX2, DOT1L, ITGA9, ZNF184, GRID1, URB2, RP1, C3, TMEM92, BTNL2, NASP, IL33R, ZFP36L1, ATP6V0A4, TLR7, KMT2D, TRPC7, ZNF214, OPN3, SPTAN1, CLCA1, NDC80, SHC3, HMCN1, HAUS5, RNF213, KHDC3L, KIF3A, COLEC11, FAM222A, AMER1, NT5C1B-RDH14, PDIA6, CYB5R2, CABIN1, F13A1, ZNF17, OR6C1, MAGEB17, GPC6, EVC2, LMOD3, GSC, HEATR1, HNRNPU, MALRD1, INPPL1, PXDN, USP50, PFN2, DNAJC22, VAX2, NDUFS7, FRMD1, ZNF462, PROM1, PLD4, SIPA1L2, CSMD3, TBC1D32, ATP7A, DRP2, CATSPERB, MAP3K3, RAB11FIP3, GABRA2, ABCB5, ITGA8, ZSWIM5, PRKAG3, CLCN4, DHPS, FLYWCH1, BIN2, IVL, ZNF347, OR56A5, TRAPPC10, RYR2, CHD8, ANKFN1, GON4L, TRPM6, CTNND2, MOXD1, ANO3, NCBP3, SFTPA2, FANCI, ST3GAL3, CSGALNACT2, PLXNB1, TESPA1, LOXHD1, SMCHD1, KLK3, LMX1A, STUB1, SYF2, KBTBD13, H1-7, ABCA4, GRIK1, CHST2, NBAS, DSC1, DDX41, CUBN, CAMSAP3, EHHADH, ACP7, LRFN2, GNA15, KRT32, INTS1, CACNA1B, PHC1, MGRN1, ALDH7A1, CACNA1S, TRIM3, ABCC12, ARHGEF15, SHC2, POMGNT1, ADAMTS4, ST6GAL1, NXPE3, ZBTB49, LIPT1, NEK4, EYA4, PXDNL, TBC1D17, SLITRK6, MAP6, FLNC, RGS9, HIVEP3, LRRC69, TTK, CCDC3, TOP1, GPR20, LOXL2, IL21, SON, OR51I2, MNMIP1, TATDN2, PI4KA, GDF15, PAX9, PTBP2, SOBP, SLC2A2, SCAMP4, RB1CC1, PCYT1A, ZFP62, NOS1, CCDC125, RANBP6, CTNNBL1, ENTPD3, IFT80, ARHGAP1, ANK1, ATAD5, HOXB4, PIK3AP1, BTK, ZC3H6, PTGER4, RFTN1, EPB41L3, NYAP2, CEP126, PCDHGA10, PARD3B, ELOA, JAG2, DHX9, NKX2-1, GRAMD2A, DAO, PDE6G, ELSPBP1, CD37, DSPP, OBSCN, TMEM131, CDKAL1, AKNAD1, TRIM24, FAM170B, ODF1, SLC4A4, ANKRD17, TRADD, TTLL10, GNPAT, SLC39A5, ARCN1, MMP10, TSNAXIP1, ARL5A, DYTN, SRGAP1, NELFCD, METTL13, MAGI2, MBD1, IRF2BPL, ZNF701, TRIM56, ZNF711, ZCWPW1, MICOS10, CNGB1, ADGRL3, ITSN2, TAFA3, OR2G3, TNRC6A, SLC5A11, ATP6V1H, RORC, ST8SIA6, ACTN2, CAMTA1, WBP2, TMX3, OR10G8, SEC16B, TMEM132E, HKDC1, ZZZ3, KRT15, ZNF469, NME7, CD109, PRMT2, PLXNB3, VNN1, SLC49A4, CNTN1, WDR7, EMSY, REV1, ARNT2, TMEM26, PGAM2, FTCD, RERE, SP140L, GABRA6, HTR3C, STPG4, MED17, PIK3C2B, UPK1B, TSEN15, SLC5A9, MYL9, RPE65, ALK, ABL2, ZNF480, PURB, SYNE2, LTN1, SLC2A3, TOR4A, DDX31, LRP1, PKIG, SLC44A5, NQO1, CDK19
